Gene lists read by software from the paper's tables and supplementary files (Rummagene). Names were converted to human gene symbols, whatever the organism studied; row order is not kept.

Genes (7): MMP3 MRC1 ADAMTS4 ADAMTS5 MMP13 GAPDH IL6
Column: mmc1.docx-0-Gene

Paper: PMC12775974
